Paper: PMC8327916
Gene lists read by software from the paper's tables and supplementary files (Rummagene). Names were converted to human gene symbols, whatever the organism studied; row order is not kept.

Column: supp_gr.270066.120_Supplemental_Table_4_.xls-Supplementary_Table_S4-Unnamed_10
Caption: Supplemental Material
Genes (222): DMRTA1 AEBP1 PIK3IP1 DENND1A IFNGR1 CD200 THEMIS2 HCAR2 GZMB RCSD1 APOBEC3A WNK1 ITGAX ARAP3 CHTOP TBC1D1 PTGIR CST3 AMOTL1 KLF13 ARHGAP31 CD96 INPP5B SLC2A6 SIPA1L2 PIM3 C1QA CR2 MKRN1 NFAM1 IL10RA PTPRJ TLE4 POLI IRF4 PHACTR1 CD83 GPX1 MSI2 RHOB RBMS1 RAPGEF1 PLAUR AMIGO2 IRS2 S100A8 ALOX5AP NCF2 SLC25A17 RHBDF2 CD93 CNBP SAMHD1 TRIO F3 CD74 TCF7 OTUD1 ZCCHC24 TLR4 FURIN RPL36 NFIL3 ARL4C PRDM1 C2CD2 EVL ERGIC1 CD34 CBX6 ZNF831 RIN3 KLF9 SERPINA1 RAB31 CCDC88B RNF187 SLC7A1 SLC15A4 LTA4H GRB10 IL2RB MEAF6 CD300LB PHLDA1 SETD7 ITGA9 ZNF660 ADAMTS14 PRMT2 RAB20 PIK3AP1 HPSE HECA PLXND1 CABLES1 RAB23 PLCG2 ECE1 ASAP1 PMAIP1 IRF8 SLC30A1 ZNF66 CDC42 RNF217 GLS NLRP1 STK17B IFNGR2 CXCL8 MYB PTGES3 KDM2A GALNT10 CD48 CALN1 TLE3 PREX1 GPR65 FAM107B RASGRP3 RAP2B CXCR4 MAP2K2 TTYH3 STRBP AP2S1 TGFBI APBB1IP LAPTM5 JAZF1 GPCPD1 PSAP GPAM MAP3K8 KLF10 TNFSF8 ARHGAP24 NEDD9 ACAP2 PTPN12 TRIM9 ZNF467 CD1C HSPG2 MIXL1 MPZL2 PID1 ZFP41 PLK2 CARD16 ABR HNMT CAPNS1 PHETA1 EXT1 IRF2BPL CLU CDA PIK3CG CEBPB CSK CBX2 SNX9 LRP3 CD36 TNFRSF1B SDE2 OSM SACK1F CD300C PTGER4 TNFSF13B OTULINL ITM2B PLIN3 FZD1 C1QB CX3CR1 TYROBP SIK1 PRF1 ARHGAP22 SSR3 RPL38 PLCH2 C5orf63 GDPD5 ZFP36L1 DCTN4 JAKMIP2 NRGN HLA-DMB ITPRIP PHACTR2 VCL TTC8 CD300A SLC24A4 PELI1 C21orf91 CMIP ZBTB16 G3BP2 RASA3 OAS2 DNAJC10 CRISPLD2 RAB11FIP1 KCTD12 TMEM176B LRRC25 NR4A2 SERP1 TMEM65 RASGRP1 FLVCR2 GRK5 CCR1 TMEM154 PIP5K1B

Column: supp_gr.270066.120_Supplemental_Table_4_.xls-Supplementary_Table_S4-Unnamed_11
Caption: Supplemental Material
Genes (223): SLC25A17 CD83 ZFP36L1 ZBTB16 CABLES1 PIK3AP1 POLI PTPRJ MAP2K2 PLIN3 RASA3 GDPD5 CD200 ITGAX TLR4 CHTOP GPR65 CD300C RHBDF2 THEMIS2 SLC24A4 DCTN4 CD36 TTYH3 GPX1 SDE2 HSPG2 CR2 HNMT CD96 MYB MAP3K8 RASGRP3 MIXL1 RCSD1 TMEM176B SLC15A4 RAB31 ERGIC1 RAPGEF1 SIPA1L2 CXCR4 ZNF831 CCR1 PHACTR1 C2CD2 SIK1 JAKMIP2 PTPN12 CXCL8 TTC8 PLCG2 GRB10 PRF1 CD300LB HECA CLU CD1C CBX6 NR4A2 SETD7 ZNF660 PTGES3 APBB1IP IFNGR2 RNF217 GZMB CAPNS1 RAP2B NLRP1 CDA RBMS1 LAPTM5 TLE3 KCTD12 PRRC2B PRDM1 APOBEC3A ASAP1 MKRN1 IRF2BPL OSM LRP3 RASGRP1 LTA4H RAB11FIP1 FAM107B OTULINL CMIP EXT1 C1QA PMAIP1 IRF8 IRF4 RIN3 CD34 SSR3 ARHGAP31 DMRTA1 CCDC88B PHLDA1 CD300A HCAR2 DENND1A VCL PELI1 SNX9 GPAM INPP5B TRIO NFAM1 HLA-DMB EVL AMIGO2 CBX2 AP2S1 STRBP KLF13 TCF7 PREX1 ARHGAP24 TBC1D1 RPL38 ABR MPZL2 C1QB NCF2 S100A8 TNFRSF1B PIK3CG C5orf63 IRS2 AMOTL1 RAB20 ADAMTS14 PIM3 ECE1 G3BP2 CD93 ARL4C SACK1F IFNGR1 ZNF66 AEBP1 KLF10 NEDD9 CNBP CX3CR1 PLXND1 PHACTR2 IL10RA ITM2B PTGIR LRRC25 TGFBI PRMT2 SLC7A1 FZD1 PTGER4 ZNF467 ITGA9 F3 PIK3IP1 NRGN ZCCHC24 SLC2A6 RHOB KLF9 CARD16 FLVCR2 FURIN IL2RB ARHGAP22 ACAP2 CST3 SERPINA1 ITPRIP GPCPD1 PLCH2 MSI2 PHETA1 RPL36 PLK2 TRIM9 ZFP41 TMEM154 TYROBP DNAJC10 STK17B PLAUR SERP1 RNF187 JAZF1 SAMHD1 TNFSF13B MEAF6 KDM2A RAB23 TNFSF8 ALOX5AP GRK5 GALNT10 C21orf91 GLS PID1 WNK1 TLE4 SLC30A1 OTUD1 OAS2 PIP5K1B CSK CALN1 HPSE CRISPLD2 NFIL3 CEBPB ARAP3 PSAP TMEM65 CD74 CDC42 CD48
